Gene lists read by software from the paper's tables and supplementary files (Rummagene). Names were converted to human gene symbols, whatever the organism studied; row order is not kept.

Genes (356): GJA1 STXBP2 THSD7B DDIT4 BRINP3 KLF2 PRAME DAZL ZDHHC23 CORO1A COL12A1 LYPD6 SFRP2 ATP2C2 PCSK6 FCGR1A H3-3A RASGRP1 ADAMTS3 SALL4 TFAP2C TGFB1 SLC17A6 BMP1 VCAN SULT1E1 GATA6 NCSTN TSHZ2 CD28 CUX2 P2RY12 CXCL14 MEPE CD247 NTNG1 POSTN COL1A1 SNCG RORB PTCHD4 KLF4 SORCS1 CD83 OLIG2 MAEL EFHD1 OLIG1 TOP2A TSPY2 PSEN1 SAMD5 CEMIP2 CNDP1 ARG1 FGFR2 APP MYO16 TNFRSF8 CD34 CCK B4GALNT1 FCGR3A ITGB2 THEMIS PCNA LAMP5 TREM2 GZMA C1orf162 DDX4 IDH1 HLA-DMB LYVE1 ASCL1 SOX4 AFP PLD5 CAPG CRYM NTNG2 ZBBX MGST1 LHX6 NNAT P2RY13 LOX MMP9 C1QL3 PHLDB2 MS4A6A VWC2L TP53 SDK1 UGT8 TBXT CCL5 ADAMTS12 SLC24A3 LAMA2 LY86 PLCE1 CAPN3 MAG IDH2 KLRC1 MOG LAG3 THBS1 HTR2C CENPF KRT7 CCNA1 SOX17 GAD2 RFTN1 ITGAM SPHKAP MYRF TMIGD3 IL1B TRHDE CCNB2 CTLA4 PROX1 TCL1A TGFB2 ZIC1 VIM ADRA1A CDK1 CBL WIF1 SOX2 PLCH1 CRHBP NXPH2 FGFBP2 DNMT3B FOXP3 FOXD3 GAD1 TLR4 EDA CDH4 SNTB2 NRP1 ANKRD18A RGS16 DMRT1 ADAMTS16 PRDM1 TGFBI PTPRZ1 RSPO2 PSEN2 ZIC2 KLK6 NPNT NR4A2 TACR1 FILIP1 CD44 SLC17A7 HS3ST2 MEIS2 LRRK2 STAT3 NDST4 KCNH5 LYPD6B CER1 ELOVL2 ITGAX NR2F2 PECAM1 REC8 LIN28A MYO5B OTOGL PVALB ARHGAP24 NWD2 PDGFD SLIT3 MYC TRPC6 TAC1 IL7R ST18 RGS10 HLA-DQA1 HILPDA PRF1 CX3CR1 NOTCH1 CD2 TRPC5 RNF144B PAX6 CD48 CD19 THSD4 OPALIN ITGA8 TENM1 ACTA2 VIP CAV1 IFITM3 SOX9 ABTB3 IGFBP4 HES1 DNER ANGPT1 CTNNA3 POU6F2 FLT1 MAL GATA4 FGFR3 APOB AIF1 CD274 KLRK1 HHATL SEMA5A CSPG4 ALK CD4 GPR34 ANO3 CD86 CTSS UNC5B NOS2 ANK1 NANOS3 KLRB1 TMEM132C TTYH1 NANOG NES PCSK1 SULF1 TPH2 RYR3 DCN HTR2A HOXA9 SYNPR CD8A CXCR4 PSENEN BMP4 NPFFR2 PDGFRB S100A4 CD3E PRDM14 RXFP1 ERMN CHODL IDO1 COL25A1 SPON1 PIWIL1 CEMIP KIT KLRD1 AGR2 CD3G EPCAM DUSP2 HS3ST4 CDH12 TESPA1 SPI1 MAP2 L1CAM ERBB3 DPPA3 EOMES MT-ATP8 PDGFRA EVA1B CALCRL CLDN11 PDPN ANXA1 MKI67 CD3D RNASET2 CDH6 FBLN1 MOBP CXCL10 SLC26A4 BCAN CCL4 TRIL CDH1 GPR183 RIT2 IGFBP5 CNTN2 KITLG GPNMB CYTIP APOE NPY1R DDR2 GAS2L3 GZMB CD52 ROS1 OGN EYA4 VEGFA PROM1 ABCC9 CD36 GAL SRGN SERPINA3 IGFBP3 SOX11 CD14 CD68 LRRK1 RELN ADRA1B FCER1G ZFP57 FSTL4 POU5F1 AQP4 SOX10 FASLG HOXA11 MCTP2 SST CD79A CD163 PGBD5 CDH5 CNTNAP3B EGFR RORC FOXA2 STK32B PTPRC SYCP3 ALPP CTSH
Column: BPA-9999-e70154-s001.xlsx-Supplementary_Table1-Supplementary_Table_1

Paper: PMC13621363
